Source: Rummagene, which extracts columns of genes from supplementary tables. Genes are given as human symbols even where the study used another organism, and not in the table's order.

Genes (756): ZNF444 YEATS2 DMTF1 ESRRB SNRNP70 TRIP13 SIX5 SNAI1 PHF5A CHAMP1 NFE2L2 ZNF644 ZNF652 PAF1 FUBP1 RFX5 ZNF408 ZNF383 ZBTB2 ZNF212 DDX20 ZNF615 ARHGAP35 ELF4 TRIM25 DDIT3 GPN1 THAP8 ZNF263 XRCC3 SPI1 ZNF197 SMARCA4 DR1 EMSY FUS FOXJ2 PREB PHF8 MXD4 TRIM22 ZNF33A SMARCC2 NR2F1 HES1 ZNF367 TCF7L2 HINFP OBI1 ZBTB1 MTA1 TFDP1 HLF ARID4A NCOA5 SOX5 RARG ZNF264 SYNCRIP E2F5 SMAD9 KDM3A TCF12 MYC RCOR1 MTF2 CCAR2 TEAD1 ZNF260 SPEN NCOA6 TCF7 ZNF234 NFATC3 HNRNPH1 ZNF548 TOE1 CERS6 ATF3 ZNF608 ZMIZ1 SMAD2 ZNF335 CREBBP E2F1 NSD2 BCL6 ZNF146 ZBTB42 ZFP91 HCFC1 RBPJ KDM2A ZBTB21 HNRNPLL ZBTB37 TEAD4 ZNF337 ZFP41 TSC22D2 ZNF395 NR2F6 MAF1 CBX5 ZNF25 RFXANK BCLAF1 SSRP1 ONECUT2 ZKSCAN5 SOX18 ZNF737 HSF2 IKZF1 MLLT1 NR2F2 AGO2 THAP11 E2F6 ZNF709 ZNF629 ZFP1 ZNF17 SETDB1 KLF13 ZNF101 NR0B2 ZNF598 ZNF800 RB1 ZNF660 ZNF180 PHF21A SP5 ZNF317 ZNF232 ZNF282 ZNF580 ZNF7 ZNF691 ZNF584 TF CEBPZ ZNF501 HMGXB3 SMARCE1 PPARG ZBTB5 NFYB PHB2 ZXDC LBX2 NFIX ZNF77 ARID4B ZNF703 CLOCK USF2 ZNF333 PLRG1 NRL MBD4 THAP1 ZNF33B ZBED4 ZNF484 ZNF436 KHSRP HDAC2 FOXP4 SREBF2 ZNF460 ZNF432 PBX2 ZNF768 NFE2L1 MAFG CREB5 ZNF483 ZBTB26 SUZ12 HMG20A DLX4 RELA DIDO1 GATAD1 ZNF614 E2F3 RBM14 NR2C1 RFX3 SKI KMT2B HLTF ZBTB33 DRAP1 NCOA4 RORA ZNF695 RBM17 MYBL2 SMAD4 TFCP2 ZNF362 TBPL1 HIVEP1 ZNF782 SNAPC4 TAF15 HDAC6 FOXA1 DLX6 TAF1 MLX ZNF556 MATR3 ZNF530 HNF1A ZNF570 JUND TBL1XR1 BCL3 ZFP62 MIER2 SOX13 RBM25 HMGXB4 ZBTB8A NAIF1 SNAPC5 ZSCAN29 ZNF687 ZNF148 ZNF143 ZNF138 SAP30 ZBTB4 NR2C2 MBD2 GTF2E2 ZNF784 ZNF513 HMG20B GATAD2A GATA2 CREB3 ZNF414 KAT8 ZNF445 SOX6 ZZZ3 MGA JUNB GABPB1 ZBTB24 YBX3 ZNF24 NFIL3 L3MBTL2 ZNF526 TSC22D4 HDAC1 ETV4 ATF1 MAX STAG1 LCOR ZNF511 ZNF507 MED1 USF1 ILK ZNF84 ZNF3 ZNF20 NFYA PCBP2 ZNF776 CREB1 TAL1 ZNF503 EP300 ARID2 THRB IRF9 PITX1 HMBOX1 CDC5L GTF2A2 KDM6A RFX1 ZNF350 ZNF331 ZNF57 NELFE ZBTB3 NKRF GABPA HDAC8 YY1 MAFK SMAD5 MTA3 NR4A1 ZNF281 ILF3 NKX3-1 GFI1 CSDE1 ZMAT5 CUX1 FOXK2 ZNF319 NFKB2 KAT7 KLF6 CHD1 AHR E2F4 RBM22 CBX1 ZNF451 IRF3 ZSCAN30 TSHZ1 ATF7 LIN54 TP53 ATAD3A MEF2A MXD1 ZSCAN9 MIXL1 HMGA1 YBX1 MYRF ZNF280A MIER3 NFYC RFXAP EHMT2 POGZ EZH2 ZNF121 STAT5A ZNF343 ZNF316 ZNF217 AFF1 ZNF592 ZNF839 GATAD2B TRIM28 KDM4B MITF IKZF5 PRDM10 ARID1B CC2D1A SIX1 ZNF557 CHD2 NR1H2 FOXA2 BCOR ZBTB46 PTTG1 THRAP3 ZNF583 SATB2 FOXA3 MED13 HEY1 NR5A1 NFRKB BHLHE40 ISL2 HOXD1 BACH1 ZBTB39 ZNF607 GZF1 ZNF696 ZNF253 ARNT FUBP3 POLR2G MCM5 ZNF354B ZNF764 ARID3B MXD3 ZFP14 TEF ZNF12 DZIP1 KLF9 WIZ ZNF257 SREBF1 BRCA1 ZNF772 ZNF446 SRSF1 AKAP8 ZNF543 FOXM1 COPS2 ZNF407 TBX2 ZBTB40 VEZF1 GLI4 AHDC1 ZNF547 FIP1L1 ETV5 ZNF616 ZHX2 FOXJ3 PAXIP1 KLF16 ZNF777 ZNF597 ARID3A PYGO2 RAD51 NFAT5 TBP ZNF485 ISX KLF12 PML TRAFD1 ELK1 GMEB1 XRCC5 ZNF280D MCM7 AGO1 ZBTB9 KDM1A IRF1 NFXL1 ZNF549 HOXA3 ZNF133 CREM ZNF382 ZNF785 ZNF586 GATA4 ZHX1 ZMYM3 BRD9 DACH1 ZC3H11A ZNF577 ZNF830 ZMAT3 THRA ZNF205 CHD7 NFKBIZ JUN CAVIN1 CBFB ZKSCAN3 SIN3B ONECUT1 BRF2 SMAD1 SP140L KLF10 ZNF569 RBBP5 RREB1 ZC3H8 ZGPAT TFDP2 USF3 SIRT6 LCORL ZBTB44 TCFL5 DMAP1 PTBP1 CBX2 HNF1B CEBPB FOXP1 SAP130 ZNF76 RBM15 ATF5 SRSF9 ZBED1 MBD1 SMAD3 STAT6 KDM5B RBAK TEAD2 ZNF512 ETV1 BDP1 NRF1 ZNF311 NUFIP1 ZNF175 SRSF3 ZNF550 FOSL1 ZNF276 NBN EP400 NEUROD1 ZNF441 ZNF174 KMT2A ZBTB43 ZNF274 PRMT5 EGR1 SMARCA5 SFPQ ID3 ZBTB14 TAF7 CTCF PKNOX1 POLR2B RBM39 RBM34 HDGF CEBPG E2F7 ETS2 ZNF713 TFAP4 ZNF296 ZNF589 RARA ZNF773 HNRNPUL1 MTA2 ZEB1 MTF1 TCF3 MXI1 ZNF707 ZNF10 ZNF490 ZNF510 NFE2 ZNF792 HNRNPK KRABD5 PATZ1 UBTF KAT2B SIN3A SMC3 ZNF142 ZNF48 ZNF280B U2AF2 THAP9 STAT5B BRD4 GTF3A MIER1 HHEX MLLT10 ZNF384 PRPF4 NCOA1 ZFP36L2 CHD4 ZNF778 GATA1 TIGD3 NFIA ZSCAN31 LRRFIP1 SAFB RLF PAWR ZBTB11 FOXO1 ZNF766 POU5F1 EED ZNF318 SP2 ZNF697 SRSF4 ZNF184 CREB3L1 ZNF324 TGIF2 KDM5A ZBTB25 ZBED5 MNX1 ZNF256 RCOR2 RUNX1 ZNF786 ZBTB7A HNF4A ZKSCAN1 ADNP ETV6 ZNF775 IRF5 MYNN CBFA2T2 ZNF230 FOXK1 ZNF512B SRF ZNF79 EWSR1 MNT ZBTB10 SIX4 NCOA2 ZNF224 ZNF678 ZNF770 CEBPD ZEB2 MAFF SUPT5H TAF9B POLR2H EEA1 ATF6 RXRA BMI1 ZBTB7B ESRRA RXRB ZNF639 YEATS4 HBP1 ATRX ZNF44 ZNF700 ASH2L ELF3 TBX3 RAD21 MCM3 AKNA ZNF609 LEF1 HDAC3 SP1 XBP1 TFE3 ZSCAN20 KLF1 ZNF215 ZFP37 ATF2 NCOR1 ZNF124 CBFA2T3 ASH1L ZNF134 ZNF674 ZBTB49 U2AF1 HNRNPL ZNF740 ELK3 POLR2A AFF4 NONO ZNF561 ZNF207 TUT4 ERF ZFX ZIK1 DNMT3B HNF4G CEBPA ZNF239 ZNF574 ZFY ZNF326 TIGD6 ZNF41 TRIM24 ZKSCAN8 KLF11 HOXA5 CTBP1 ZSCAN32 MAZ GTF2F1 RBFOX2 ZNF397 ZNF891 RNF2 ZNF83 SP110 TARDBP REST PRDM15 TBX18 NR0B1 NR3C1 PHF20 ZHX3 MEF2D MCM2 GMEB2 ZNF619 ZNF572 IRF2 DEAF1 CBX3 ZFP36 ZSCAN22 LARP7 ZBTB17 HOMEZ BMAL1 SAFB2 SRSF7 ZFP64 MEIS2 ZNF23 SKIL ZNF30 ZNF761 DPF2 PLSCR1 ETS1 ZNF710 ELF1 E4F1 SMARCB1 FOSL2 ZC3H4 ZFP82 E2F2 NFIC GPBP1L1 PCBP1 DNMT1 RERE
Column: elife-95170-supp1.xlsx-Table_S1_Datasets-Unnamed_0

Genes (88): ARID4A PHF8 POLR2A YEATS4 ZGPAT FOXP4 TBX2 TAF1 ZNF217 SOX6 FOXA3 UBTF PATZ1 IKZF5 FOXO1 HOXA3 TF MIXL1 SPEN SKI ZNF574 E2F4 MNX1 MAZ KDM2A SOX5 GABPB1 BCL6 CEBPA HNRNPLL RARA TFE3 LCORL KMT2B IRF2 PITX1 KAT8 EGR1 ERF MED1 DMAP1 RXRB RBM39 TEAD1 FOSL2 SMAD4 ZFX HDAC1 LCOR PAXIP1 LIN54 THAP11 SAP130 HNF1B KMT2A RBFOX2 ISL2 ZFY HDAC2 FOXA2 ATF2 POGZ KLF16 ZNF687 POLR2G ARID4B GATAD1 PPARG MAX GATAD2A TFAP4 THRA ZNF501 ZNF331 TCF7L2 ASH2L FOXA1 NFIL3 HNF4A NONO NR2C2 HMGXB4 CEBPG TFDP2 NR2F6 ZBTB7B DRAP1 ELF3
Column: elife-95170-supp1.xlsx-Table_S3_DAP_clusters-Columns

Genes (12): SOX5 CLYBL SP5 AUTS2 PBX1 ARID1A DEFB112 ZFPM2 DNAJC1 GPR180 SOX21 OLA1
Column: elife-95170-supp1.xlsx-TableS4_Ultraconserved_regions-Unnamed_7; elife-95170-supp1.xlsx-TableS4_Ultraconserved_regions-Unnamed_8

Genes (41): PTBP1 HNRNPH1 ZMAT3 HNRNPLL TAF15 PRPF4 SAFB2 SRSF9 ZNF598 HNRNPUL1 ZNF207 AGO2 U2AF1 SYNCRIP CHD2 TOE1 FIP1L1 ZNF768 ZFP36L2 SRSF4 PHF5A TARDBP SNRNP70 U2AF2 ZNF326 SRSF1 NONO SSRP1 NCOA5 ZFP36 AGO1 ZC3H4 MATR3 FUBP1 PCBP1 TUT4 CCAR2 HNRNPL RBM22 RBM39 GTF3A
Column: elife-95170-supp1.xlsx-Table_S6_RBP_datasets-Unnamed_1

Genes (103): U2AF1 QKI HNRNPM NIP7 TIAL1 SRSF1 HLTF STAU2 CDC40 FASTKD2 AQR EIF3H DGCR8 HNRNPUL1 DKC1 NOLC1 BCCIP DDX52 AKAP1 LSM11 FASTKD4 GTF2F1 SMNDC1 RO60 TIA1 LARP7 LIN28B YBX3 SFPQ NOL12 EXOSC5 G3BP1 DDX3X NCBP2 SUB1 XRCC6 HNRNPA1 SUGP2 SF3B4 BUD13 DHX30 WDR43 RBM5 U2AF2 PPIG RBM22 PABPN1 MATR3 PRPF4 DDX55 LARP4 SRSF7 SUPV3L1 POLR2G XRN2 DROSHA FTO RBFOX2 RBM15 DDX59 SF3A3 DDX6 SRSF9 KHSRP SDAD1 GRWD1 FKBP4 SAFB BCLAF1 PCBP2 FUS IGF2BP3 FAM120A RPS3 SLTM SND1 UCHL5 UPF1 TRA2A EFTUD2 HNRNPU CSTF2T AGGF1 HNRNPL NKRF ZC3H11A ILF3 SSB PRPF8 FUBP3 TAF15 CSTF2 EIF3D GRSF1 ZNF800 HNRNPK IGF2BP1 HNRNPC XPO5 FXR2 PCBP1 PTBP1 UTP18
Column: elife-95170-supp1.xlsx-Table_S7_eCLIP_datasets-Unnamed_1

Paper: PMC11560132
